Paper: PMC12582772 (part 2 of 3)
Source: Rummagene, which extracts columns of genes from supplementary tables. Genes are given as human symbols even where the study used another organism, and not in the table's order.

Column: medi-104-e45527-s001.xlsx-Sheet5-Unnamed_8
Genes (688): AAK1, ABCA1, ABCC5, ABHD10, ABHD3, ABL1, ABL2, ABRAXAS2, ACBD3, ACCS, ACSL4, ADCY2, ADI1, ADIPOR2, AFG3L2, AGFG1, AGO1, AHCTF1, AKAP1, AKAP11, AKAP13, AKT2, ALDOA, ALS2, ANAPC1, ANKIB1, ANKRD11, ANKRD18A, ANKRD28, ANKRD50, ANKRD52, AP1G1, AP3B1, AP3D1, APMAP, APOB, ARF4, ARHGAP1, ARHGAP35, ARHGAP5, ARHGEF11, ARHGEF25, ARL5A, ARL6IP1, ARPC1A, ARRDC3, ASAP1, ASH1L, ASIC1, ASPM, ATAD5, ATG14, ATG2B, ATP11B, ATP2B1, ATP6V0A1, ATP6V0D1, ATP6V0E1, ATP8B1, ATRAID, ATXN1, ATXN3, B4GALT5, BABAM1, BEX3, BLCAP, BLTP2, BMAL2, BOLA2, BRK1, BRWD1, BTBD3, BTBD7, C12orf75, C1S, C2orf15, C2orf68, CALM2, CAMKV, CAMSAP2, CANX, CAP1, CAPRIN1, CAPRIN2, CARHSP1, CBFB, CBY1, CCDC126, CCNA2, CCNB1, CCND2, CCNF, CCNH, CCNY, CCT6A, CD34, CD69, CDC50A, CDC73, CDK19, CDK2AP2, CDK5R1, CDKN1A, CDV3, CEMIP2, CEP55, CHD9, CHTOP, CIP2A, CKMT1A, CKMT1B, CLCN3, CLIP1, CLN6, CLSTN3, CLTC, CMPK1, CMTM6, CMTR2, CNIH1, CNIH4, CNOT1, CNOT11, CNOT6, CNOT7, CNOT8, CNPY3, CNTN1, COPB1, COX10, CPNE2, CRAMP1, CREB3L2, CRIM1, CRY1, CSK, CSTF3, CTBP2, CUL3, CUL5, CUX1, CYBRD1, DAD1, DAGLB, DCAF6, DCAF8, DCBLD2, DCLK1, DCP2, DCTN3, DCUN1D4, DDX17, DDX46, DDX6, DEF8, DENND2D, DENND6A, DEPDC1, DGKE, DGKH, DHRS3, DHX34, DHX9, DICER1, DIP2B, DIPK2A, DKC1, DMTF1, DPY19L1, DPYSL2, DSG2, DST, DUT, DYNC1H1, DYNC1I2, DYNC1LI2, DYNLL2, DYRK2, EDIL3, EDN1, EFR3A, EIF3F, EIF3H, EIF4E2, EIF5B, ELK3, ELL2, ELMO2, EML1, EPB41L1, EPB41L5, EPC2, EPHB4, EPS8, ERAP1, ERBB3, ERC1, ERP44, EYA3, FAM135A, FAM216A, FANCA, FASTK, FBXO28, FBXO9, FBXW11, FBXW2, FEM1C, FIRRM, FLAD1, FLOT2, FMNL2, FN1, FOSL1, FRMD6, FRYL, FUBP1, FYCO1, GADD45B, GAPVD1, GAREM1, GDA, GDF15, GDI2, GFPT1, GGA1, GIT2, GMFB, GMPPA, GNAI2, GNL3L, GORASP2, GPBP1L1, GPR107, GPRC5A, GPT2, GRB10, GRINA, GRK3, GSK3B, GTF2I, H6PD, HADHA, HADHB, HCFC2, HEATR1, HECTD1, HEG1, HERC4, HGSNAT, HHEX, HIPK1, HIRA, HIVEP1, HMBOX1, HNRNPL, HOXB3, HPRT1, HSD17B11, HSPA8, IDI1, IER3IP1, IFITM1, IGF2BP1, IGF2R, IGFBP5, IL2RG, IL6ST, INO80, INO80D, INSIG1, IPO4, IPO9, IRF1, IRF8, ISG20L2, ITGB5, ITM2B, ITPA, ITPRIPL2, IVD, JDP2, JMJD1C, JMY, KATNAL1, KBTBD4, KBTBD8, KDELR2, KDM5B, KDM7A, KIAA1191, KIF13A, KIF14, KLF13, KLF6, KLHL42, KMT2A, KMT2C, KMT2E, KRR1, LAMC1, LAMP2, LATS2, LBR, LCLAT1, LIPA, LMTK2, LNPEP, LONP2, LONRF1, LPAR1, LRIG1, LRP1, LRP6, LRRC41, LRRK2, MAFG, MAML1, MAML3, MAP1B, MAP3K12, MAP3K20, MAP4, MARCHF7, MBNL1, MBNL2, MBNL3, MDFIC, MDM4, MED6, MET, MEX3D, MFF, MGA, MGAT2, MLEC, MMGT1, MPHOSPH8, MPHOSPH9, MPPED2, MREG, MRPS35, MS4A1, MSMO1, MTCL2, MTMR1, MTMR10, MTMR9, MXD1, MYADM, MYBL1, MYC, MYCBP2, NAA30, NACC2, NAT10, NAV2, NBEAL2, NCAPD2, NCBP1, NCKAP1, NCKIPSD, NCOA7, NCR3LG1, NEMF, NFATC3, NFIB, NFYA, NIPA1, NKIRAS2, NOB1, NOL11, NPEPPS, NPTX1, NR2C2AP, NR6A1, NRBF2, NSD1, NT5C2, NT5E, NUP188, OCRL, OSBPL11, OTUD3, OTUD4, OTUD7B, PAFAH1B1, PAFAH1B2, PALM2AKAP2, PAN3, PANK3, PARP1, PARP14, PARVA, PCNA, PDE4DIP, PDP2, PDRG1, PDSS2, PEA15, PEAK1, PGGT1B, PGM2L1, PHAX, PHC3, PHF20, PHLPP2, PI4KA, PIGK, PIGS, PIGV, PIK3R1, PKD1, PKN2, PKP4, PLEKHF2, PLPP1, PML, POGZ, POLDIP3, POLE, POLE4, POLR1F, POMK, POP7, PPFIBP1, PPP1R9A, PPP6R1, PPP6R2, PPP6R3, PRDX3, PRELID3B, PRKD3, PRNP, PRR14L, PRRG4, PRSS8, PSAP, PSD, PSEN1, PSMD11, PSME4, PTAR1, PTK2, PTPDC1, PTPN14, PTPN4, PTPRB, PTPRG, PUF60, PUM2, PXDN, PYGB, QSER1, R3HDM1, R3HDM4, RAB2B, RAB34, RAB3GAP2, RAB5C, RABGAP1, RALGPS2, RANBP2, RAP1A, RAP2C, RAPGEF6, RASGEF1A, RASGRF2, RASSF3, RBBP8, RBM34, RBMX, RBPMS, RC3H1, RDH11, RDX, REEP4, RELL1, RFTN1, RFWD3, RFX7, RGPD4, RGPD6, RGPD8, RHOT1, RMND5A, RNF10, RNF145, RNF213, RNF38, RNPEPL1, RO60, RPA2, RPL14, RPN1, RPS29, RREB1, RRM2, RSPRY1, RTCA, RUNX1T1, SACM1L, SACS, SALL4, SBNO1, SCAF11, SDC4, SDHC, SEL1L3, SERINC3, SERPINE1, SERPINE2, SERTAD2, SESN2, SETD2, SEZ6L2, SFT2D2, SIRT7, SIX4, SKP1, SLC11A2, SLC12A2, SLC12A8, SLC25A32, SLC35B4, SLC35D1, SLC35F5, SLC38A2, SLC39A10, SLC39A6, SLC39A8, SLC43A2, SLC44A1, SLC44A2, SLC7A11, SLC7A5, SLC8A1, SLF2, SLIT2, SMAD4, SMAD5, SMARCD2, SMG1, SMOC1, SMYD2, SNIP1, SNX13, SNX5, SOAT1, SP1, SPART, SPG11, SPOCK1, SPTBN1, SPTSSA, SPTY2D1, SRPK1, SRPX, SRRM2, SRSF2, SRSF7, ST3GAL6, STAT3, STAU1, STIMATE, STRN3, STX16, STX6, SUB1, SUN1, SUPT16H, SYNE1, SYT4, SZRD1, TACC1, TAF1D, TANC1, TAOK1, TBC1D10B, TBC1D32, TBL1XR1, TBPL1, TCEA1, TCFL5, TEAD1, TEK, TENT5B, TES, TET3, TEX261, TIMM23, TIMP2, TLCD4, TLN1, TMEM167B, TMEM179B, TMEM250, TMEM50B, TMEM87B, TMEM94, TMEM9B, TMOD3, TNFRSF10B, TNPO1, TNRC6A, TNS1, TOP2A, TOR1A, TP53INP1, TPP1, TPRG1L, TRAP1, TRAPPC4, TRIM28, TRIM37, TRIM4, TRIO, TRPM7, TSPYL2, TTBK2, TTC14, TTC3, TTN, TUBGCP4, TUBGCP5, TWF1, TYW1, UBAP2L, UBC, UBE2D2, UBE3C, UBE4B, UBN2, UBQLN1, UBR1, UBR4, UGDH, URB1, USP24, USP33, USP37, USP47, USPL1, VANGL1, VMP1, VPS13D, WDR1, WDR33, WDR45B, WDR47, WEE1, WNT3, WRN, WRNIP1, WWP1, XRN1, YIPF5, YTHDF2, ZBTB18, ZBTB4, ZBTB44, ZC3H12C, ZCCHC14, ZCCHC2, ZDHHC17, ZDHHC7, ZEB1, ZFPM2, ZFYVE26, ZMAT3, ZNF12, ZNF124, ZNF217, ZNF25, ZNF250, ZNF275, ZNF292, ZNF337, ZNF417, ZNF587, ZNF638, ZNF652, ZNF672, ZNF678, ZNF738, ZNF800, ZSCAN25, ZSWIM6

Column: medi-104-e45527-s001.xlsx-Sheet5-Unnamed_9
Genes (609): AAK1, ABCA1, ABCC5, ABHD10, ABHD3, ABL1, ABL2, ACBD3, ACSL4, ADI1, ADIPOR2, AFG3L2, AGFG1, AHCTF1, AKAP1, AKAP11, AKAP13, AKT2, ALDOA, ALS2, ANAPC1, ANKIB1, ANKRD11, ANKRD28, ANKRD50, ANKRD52, AP1G1, AP3B1, AP3D1, APOB, ARF4, ARHGAP1, ARHGAP35, ARHGAP5, ARHGEF11, ARHGEF25, ARL6IP1, ARPC1A, ARRDC3, ASAP1, ASH1L, ASPM, ATAD5, ATG14, ATG2B, ATP11B, ATP2B1, ATP6V0A1, ATP6V0D1, ATP6V0E1, ATP8B1, ATXN1, ATXN3, B4GALT5, BABAM1, BLCAP, BLTP2, BMAL2, BOLA2, BRK1, BRWD1, BTBD3, BTBD7, C12orf75, C1S, C2orf15, C2orf68, CALM2, CAMKV, CAMSAP2, CANX, CAP1, CAPRIN1, CAPRIN2, CARHSP1, CBFB, CBY1, CCDC126, CCNA2, CCNB1, CCND2, CCNF, CCNH, CCNY, CCT6A, CD34, CD69, CDC50A, CDC73, CDK19, CDK2AP2, CDK5R1, CDKN1A, CDV3, CEP55, CHD9, CHTOP, CLCN3, CLIP1, CLN6, CLTC, CMPK1, CMTM6, CNIH4, CNOT1, CNOT6, CNOT7, CNOT8, CNPY3, CNTN1, COPB1, COX10, CPNE2, CREB3L2, CRIM1, CRY1, CSK, CSTF3, CTBP2, CUL3, CUL5, CUX1, CYBRD1, DAD1, DAGLB, DCAF6, DCAF8, DCBLD2, DCLK1, DCP2, DCTN3, DCUN1D4, DDX17, DDX46, DDX6, DEF8, DENND2D, DEPDC1, DGKE, DGKH, DHRS3, DHX34, DHX9, DICER1, DIP2B, DKC1, DMTF1, DPY19L1, DPYSL2, DSG2, DST, DUT, DYNC1H1, DYNC1I2, DYNC1LI2, DYNLL2, DYRK2, EDIL3, EDN1, EFR3A, EIF3F, EIF4E2, EIF5B, ELK3, ELL2, ELMO2, EML1, EPB41L1, EPB41L5, EPC2, EPHB4, EPS8, ERAP1, ERBB3, ERC1, ERP44, FAM135A, FASTK, FBXO28, FBXO9, FBXW11, FBXW2, FEM1C, FIRRM, FLAD1, FLOT2, FMNL2, FN1, FOSL1, FRMD6, FRYL, FUBP1, FYCO1, GADD45B, GAPVD1, GDA, GDF15, GDI2, GFPT1, GGA1, GIT2, GMFB, GMPPA, GNAI2, GORASP2, GPBP1L1, GPR107, GPRC5A, GPT2, GRB10, GRINA, GSK3B, GTF2I, HADHA, HADHB, HCFC2, HEATR1, HECTD1, HEG1, HERC4, HGSNAT, HHEX, HIPK1, HIRA, HIVEP1, HMBOX1, HNRNPL, HOXB3, HPRT1, HSD17B11, HSPA8, IER3IP1, IFITM1, IGF2BP1, IGF2R, IGFBP5, IL2RG, IL6ST, INO80, INO80D, INSIG1, IRF1, IRF8, ISG20L2, ITGB5, ITM2B, ITPA, ITPRIPL2, IVD, JDP2, JMJD1C, JMY, KATNAL1, KBTBD4, KBTBD8, KDELR2, KDM5B, KIAA1191, KIF13A, KIF14, KLF13, KLF6, KRR1, LAMC1, LBR, LCLAT1, LIPA, LMTK2, LNPEP, LONP2, LONRF1, LRIG1, LRP1, LRP6, LRRC41, MAFG, MAML1, MAML3, MAP1B, MAP3K12, MAP4, MBNL1, MBNL2, MBNL3, MDFIC, MDM4, MED6, MET, MEX3D, MFF, MGA, MGAT2, MLEC, MMGT1, MPHOSPH8, MPHOSPH9, MPPED2, MREG, MRPS35, MS4A1, MSMO1, MTMR1, MTMR10, MTMR9, MXD1, MYADM, MYBL1, MYC, MYCBP2, NAA30, NACC2, NAT10, NAV2, NBEAL2, NCAPD2, NCBP1, NCKAP1, NCKIPSD, NCOA7, NEMF, NFATC3, NFIB, NFYA, NIPA1, NKIRAS2, NOB1, NOL11, NPEPPS, NPTX1, NR2C2AP, NR6A1, NRBF2, NSD1, NT5E, NUP188, OCRL, OSBPL11, OTUD3, OTUD4, OTUD7B, PAFAH1B1, PAFAH1B2, PAN3, PANK3, PARP1, PARP14, PARVA, PCNA, PDE4DIP, PDRG1, PDSS2, PEA15, PEAK1, PGGT1B, PGM2L1, PHAX, PHC3, PHF20, PHLPP2, PI4KA, PIGK, PIGS, PIGV, PIK3R1, PKN2, PKP4, PLEKHF2, PML, POGZ, POLDIP3, POLE4, POLR1F, POP7, PPFIBP1, PPP1R9A, PPP6R1, PPP6R2, PPP6R3, PRDX3, PRKD3, PRNP, PRR14L, PRRG4, PSAP, PSEN1, PSMD11, PSME4, PTAR1, PTK2, PTPN14, PTPN4, PTPRG, PUF60, PUM2, PXDN, PYGB, QSER1, R3HDM4, RAB34, RAB3GAP2, RAB5C, RABGAP1, RALGPS2, RANBP2, RAP1A, RAP2C, RAPGEF6, RASGRF2, RASSF3, RBBP8, RBM34, RBMX, RBPMS, RC3H1, RDH11, RDX, REEP4, RELL1, RFTN1, RFWD3, RFX7, RGPD4, RGPD6, RGPD8, RHOT1, RMND5A, RNF10, RNF145, RNF213, RNF38, RNPEPL1, RPA2, RPL14, RPN1, RPS29, RREB1, RRM2, RSPRY1, SACM1L, SACS, SALL4, SBNO1, SCAF11, SDC4, SDHC, SEL1L3, SERINC3, SERPINE1, SERPINE2, SERTAD2, SESN2, SETD2, SEZ6L2, SFT2D2, SIRT7, SIX4, SKP1, SLC11A2, SLC12A2, SLC12A8, SLC25A32, SLC35B4, SLC35D1, SLC35F5, SLC38A2, SLC39A10, SLC39A6, SLC39A8, SLC43A2, SLC44A1, SLC44A2, SLC7A11, SLC7A5, SLC8A1, SLIT2, SMAD4, SMAD5, SMARCD2, SMG1, SMOC1, SMYD2, SNIP1, SNX13, SNX5, SOAT1, SP1, SPG11, SPOCK1, SPTBN1, SPTSSA, SPTY2D1, SRPK1, SRPX, SRRM2, SRSF2, SRSF7, ST3GAL6, STAT3, STAU1, STRN3, STX16, STX6, SUB1, SUN1, SUPT16H, SYT4, TACC1, TAF1D, TANC1, TAOK1, TBC1D10B, TBL1XR1, TBPL1, TCEA1, TCFL5, TEAD1, TES, TET3, TEX261, TIMM23, TIMP2, TLN1, TMEM167B, TMEM179B, TMEM50B, TMEM87B, TMEM9B, TMOD3, TNFRSF10B, TNPO1, TNRC6A, TNS1, TOP2A, TOR1A, TP53INP1, TPP1, TRAP1, TRAPPC4, TRIM28, TRIM37, TRIM4, TRIO, TRPM7, TSPYL2, TTC14, TTC3, TTN, TUBGCP4, TUBGCP5, TWF1, TYW1, UBAP2L, UBC, UBE2D2, UBE3C, UBE4B, UBN2, UBQLN1, UBR1, UBR4, UGDH, URB1, USP24, USP33, USP37, USP47, USPL1, VANGL1, VMP1, VPS13D, WDR1, WDR33, WDR47, WEE1, WNT3, WRN, WRNIP1, WWP1, XRN1, YIPF5, YTHDF2, ZBTB4, ZBTB44, ZC3H12C, ZCCHC14, ZCCHC2, ZDHHC17, ZDHHC7, ZEB1, ZFPM2, ZFYVE26, ZMAT3, ZNF12, ZNF124, ZNF217, ZNF25, ZNF250, ZNF275, ZNF292, ZNF337, ZNF417, ZNF587, ZNF638, ZNF652, ZNF672, ZNF678, ZNF738, ZNF800, ZSWIM6

Column: medi-104-e45527-s001.xlsx-Sheet6-Table_S6_The_druggable_target_genes_of_hsa-miR-130a-3p_identified_through_the_DGIdb_database
Genes (20): ACSL4, ARHGAP12, BMPR2, CDK19, DLG5, DPYSL2, GJA1, GRB10, HPRT1, LDLR, PDGFRA, PPARG, PRKAA1, RACGAP1, RPS6KA5, SRSF2, TGFBR1, TNF, VPS37A, ZBTB4

Column: medi-104-e45527-s001.xlsx-Sheet7-Table_S7_Bioinformatics-based_prediction_of_hsa-miR-204-5p_target_genes_and_interacting_lncRNAs_and_circRNAs
Genes (602): AAK1, ABRAXAS2, ACADL, ACSL4, ADAMTS9, ADARB2, ADCY6, AGAP2, AGBL4, AGO1, AGO3, AIP, AKAP1, ALDH6A1, ALPL, ANGPT1, ANGPTL2, ANKFY1, ANKH, ANKRD13A, ANKRD13C, ANXA11, AP1S1, AP2A2, AP5M1, ARAP2, ARCN1, ARHGAP10, ARHGAP26, ARHGAP29, ARHGAP30, ARHGAP5, ARHGEF33, ARID3B, ARL4C, ARL5A, ARL5B, ARL8B, ARRB1, ARX, ATF2, ATG7, ATP2B1, ATP8B1, ATXN1, ATXN7L1, BARX2, BAZ2A, BCAP29, BCL11B, BCL2, BCL2L2, BCL9, BCL9L, BHLHE22, BICC1, BIRC6, BLOC1S5, BMAL2, BMP2, BMPR1A, BNC2, BNIP2, BRD4, BRPF3, BTBD7, BZW1, CACNA1C, CAMK1, CAMK1D, CAMK2D, CAPN14, CAPRIN1, CASP9, CASTOR2, CCDC120, CCDC40, CCDC59, CCDC6, CCNT2, CCPG1, CCSER1, CD180, CDH11, CDH2, CDK13, CDX2, CDYL2, CELSR3, CHD5, CHN2, CHP1, CHST9, CIAO1, CIMAP1D, CLCN5, CLIP4, CNTNAP2, COL5A3, CORO1C, COX15, COX5A, CPE, CPEB4, CREB1, CRKL, CSRNP2, CSRNP3, CTDSPL2, CTH, CTNNBIP1, CUL4B, DBH, DCAF16, DCAF8, DCC, DCP1A, DDI2, DDRGK1, DDX4, DEDD2, DENR, DESI1, DGKG, DLG1, DLG5, DMTF1, DNAAF9, DNAJB1, DNAJB4, DNAJC13, DNAL1, DNM2, DNMBP, DPF1, DPYSL3, DR1, DRAP1, DTD2, DTX1, DTX4, DVL3, DYNC1LI2, DYNLL1, DYNLL2, EAF1, EBF2, EDEM1, EEF2KMT, EFNA5, EFNB3, EIF1, EIF4EBP2, ELAPOR2, ELAVL3, ELAVL4, ELF2, ELMOD3, EPHA5, EPHA7, EPHB2, ERBIN, ERGIC1, ESR1, ESR2, ESRRG, ETV3, EXOC6B, EZR, FAM107B, FAM117B, FAM168B, FAM76A, FAM86B1, FANCB, FARP1, FAT3, FBN2, FBXO41, FBXO45, FBXO9, FBXW7, FGF20, FHIP1B, FHL5, FJX1, FKBP15, FLT3, FNIP1, FOXC1, FOXK2, FRAS1, FRS2, FTO, FUBP3, FZD8, GABBR2, GABRB3, GAPVD1, GATD3, GCNT2, GDF7, GDNF, GET4, GGA2, GMEB1, GMPS, GNAQ, GPBP1L1, GPM6A, GPR50, GPRC5B, GPT2, GRAMD1B, GRAMD4, GRIN2B, GSPT1, GTPBP2, GUCD1, GXYLT2, HAPLN1, HAPSTR1, HASPIN, HAUS5, HCAR2, HCAR3, HDAC9, HELLS, HELZ, HGF, HGSNAT, HMGA2, HMGCR, HMX1, HNRNPA2B1, HOOK3, HOXC8, HSD17B2, HSPA13, HSPA4L, HSPH1, IGF2BP3, IGFBP5, IGSF3, IL1RAPL1, IL6R, INO80D, INPP4A, INSM1, IPO8, IRF2BP2, IRF6, ISL2, ISM1, ITGA11, JAK2, JARID2, JRKL, KANSL2, KCNA1, KCNC2, KCND3, KCNK5, KCTD20, KHDRBS1, KHDRBS3, KLF12, KLF3, KLHL13, KMT2D, KREMEN1, KXD1, LARP4B, LCOR, LEPROT, LGR4, LIN28A, LIPH, LMOD3, LNPEP, LRMDA, LRP2, LRP8, LRRC40, LRRC55, LRRC58, LRRC8C, LRRC8D, LSAMP, MAFG, MALL, MANEAL, MAP1B, MAP3K3, MAPK1, MAPRE2, MARCHF3, MBD1, MBD5, MBNL1, MBTPS2, MCC, MCCD1, MEIS1, MEIS2, METAP1, MGAT3, MIDEAS, MIER3, MLLT3, MLXIP, MMAA, MMGT1, MOCS2, MON2, MPZ, MRPL35, MSL2, MTMR6, MTMR7, MYO10, MYO18A, MYO1C, MYT1L, NABP1, NAV1, NBEA, NBR1, NCEH1, NCKAP1L, NCOA7, NDRG3, NEK6, NEUROG2, NEXMIF, NFAT5, NFATC3, NFIA, NFIC, NGDN, NIPBL, NKRF, NMT1, NOS1AP, NOTCH2, NOVA1, NPAS3, NR3C1, NR3C2, NR4A2, NRARP, NRBF2, NRG3, NRP1, NSG1, NUAK1, NXF1, NYAP2, OGT, OPCML, OSTF1, P2RX7, P3H2, P4HB, PAK3, PALM2AKAP2, PCGF3, PCYT1B, PDE4A, PHF19, PHF20, PHLPP2, PHOX2B, PIGV, PIK3C2B, PIK3CB, PIP4K2B, PLAA, PLEKHG3, PLXDC2, PLXNA2, POFUT4, POLR2F, POU3F2, PPARGC1A, PPM1K, PPP1R9A, PPP3R1, PPP6C, PPTC7, PRDM6, PRKCI, PRMT6, PRPF38B, PRR11, PRR15L, PRRG1, PRRX1, PRXL2C, PSME1, PTGFRN, PTGIS, PTGR3, PTPRD, PTPRG, QTMAN, RAB10, RAB14, RAB1A, RAB22A, RAB33B, RABGAP1L, RALGPS2, RANBP2, RAP1GAP2, RAP2C, RASSF5, RBM24, RBM7, RCOR1, REEP1, RELT, RERE, RHOBTB1, RHOBTB3, RHOT1, RICTOR, RIMKLA, RIN3, RNF157, RNF217, RNF24, ROR1, RORB, RPRD2, RPS6KC1, RREB1, RRM2, RSPO3, RSPO4, RSRC2, RTKN2, RUNX1T1, SACK1F, SAMD12, SASS6, SATB2, SCML2, SCN4A, SCO1, SCOC, SCRT2, SDHAF1, SDHAF4, SDHD, SEC22C, SEC61A2, SEPTIN11, SF3B1, SFMBT2, SFXN2, SGCZ, SGIP1, SGPL1, SH3PXD2A, SHC1, SIM1, SIN3A, SIRT1, SLC16A6, SLC17A7, SLC25A21, SLC25A24, SLC25A35, SLC35B3, SLC38A9, SLC39A11, SLC39A14, SLC43A1, SLC43A2, SLC4A4, SLC4A8, SLC5A1, SLF2, SLITRK4, SMAD6, SMARCA5, SMC2, SMIM13, SMIM14, SMOC1, SNX18, SOCS7, SORT1, SOWAHC, SOX11, SOX14, SOX4, SP6, SPARC, SPCS1, SPOP, SPRED1, SPRY3, SPRYD7, SRP19, SRPK2, SSBP3, SSR3, SSRP1, ST7, STX12, SYNCRIP, SYNJ2BP, TAF5L, TANC2, TAOK1, TCF7L1, TENT5A, TET2, TFAM, TFAP2A, TFEC, TG, TGFBR1, TGOLN2, THBS2, THSD4, TICAM2, TIGAR, TLK1, TLR6, TMBIM1, TMED7-TICAM2, TMEM164, TMEM178B, TMEM181, TMEM255A, TMEM64, TMOD3, TNFRSF8, TNRC6B, TOMM70, TOX3, TPPP, TPRG1L, TPT1, TRAM2, TRIM41, TRIM44, TRIM71, TRPC5, TRPS1, TTC28, TTYH1, TUB, TUT4, UBA2, UBE2H, UBE2R2, UBP1, UFD1, UMAD1, UNC5B, UTP4, VAPB, VAX2, VHL, VWA8, WDFY2, WDFY3, WEE1, WNK1, WNT4, XKR7, XPO4, XRN1, YARS1, YIPF6, YWHAZ, ZBTB20, ZBTB7A, ZBTB7C, ZC3H4, ZC3H8, ZCCHC24, ZDHHC14, ZEB1, ZFHX4, ZFP62, ZNF148, ZNF23, ZNF282, ZNF335, ZNF423, ZNF462, ZNF48, ZNF521, ZNF654, ZNF660, ZNRF1, ZNRF3

Column: medi-104-e45527-s001.xlsx-Sheet7-Unnamed_1
Genes (1107): A1CF, AAK1, AASDHPPT, ABCB6, ABHD13, ABR, ABRAXAS2, ACADL, ACAT1, ACBD7, ACER3, ACSL4, ACSM2A, ACSM2B, ACSM5, ADAMTS5, ADAMTS9, ADCY1, ADCY6, ADGRL3, ADORA2A, ADRA1A, AEBP2, AFAP1, AFF1, AFF3, AFG1L, AGBL4, AGK, AGPAT4, AHNAK, AK4, AKAIN1, AKAP1, AKIRIN1, ALCAM, ALPL, AMER1, AMIGO1, AMMECR1L, AMOT, ANGPT1, ANGPTL1, ANGPTL2, ANKFY1, ANKRD10, ANKRD12, ANKRD13A, ANKRD13C, ANKRD17, ANKRD33B, ANKS6, ANO5, ANO6, AP1S1, AP1S2, AP1S3, AP2A2, AP3M1, AP3M2, APH1A, APH1B, AQP11, ARAP2, ARCN1, ARHGAP10, ARHGAP11A, ARHGAP26, ARHGAP29, ARHGAP30, ARHGAP5, ARHGEF33, ARHGEF37, ARID3B, ARIH2, ARL8B, ARMC8, ARX, ASIC1, ASPH, ASXL3, ATAD2B, ATF2, ATF6, ATF7IP, ATP10B, ATP2B1, ATP6V1C1, ATP8A1, ATP8B1, ATRN, ATXN1, ATXN1L, ATXN7, B3GAT1, B3GNT5, BACE2, BBS12, BBS4, BCL11A, BCL2, BCL2L2, BCL9, BCL9L, BDNF, BEGAIN, BEND6, BICC1, BIN1, BIRC2, BIRC6, BMAL2, BMPR1A, BNC2, BORA, BPIFC, BPY2, BPY2B, BPY2C, BRCC3, BRF1, BRPF3, BRWD1, BTBD1, BTBD7, C17orf58, C18orf32, C1orf185, C2CD2, C2orf68, C2orf76, C3orf62, C4orf46, C9orf72, CACNA1C, CACNB4, CACNG2, CALML4, CAMK1, CAMK1D, CAMK2D, CAPRIN1, CARTPT, CASK, CAV1, CAVIN2, CBFB, CCDC117, CCDC120, CCDC144A, CCDC25, CCDC40, CCDC50, CCND1, CCND2, CCNI2, CCNJ, CCNT1, CCNT2, CCNY, CCPG1, CCR9, CD200, CD226, CD300LF, CD5, CD93, CDADC1, CDC23, CDC25B, CDC50A, CDC7, CDH11, CDH2, CDH4, CDK1, CDK13, CDK14, CDK6, CDKL5, CEACAM6, CELF2, CELSR3, CENPL, CEP68, CEP85L, CERS6, CFLAR, CHCT1, CHD5, CHD7, CHN2, CHORDC1, CHP1, CHRDL1, CLCN4, CLCN5, CLDN19, CLEC18A, CLEC5A, CLIP4, CLMP, CMKLR1, CNOT1, CNTNAP2, COG5, COL5A3, CORO1C, COX10, COX15, COX5A, CPD, CPNE8, CPPED1, CRACD, CREB1, CREB3L2, CREB5, CRKL, CRTAP, CSF2RB, CSRNP2, CSRNP3, CTDSPL, CTDSPL2, CTNNBIP1, CUL3, CWC22, CXCL14, CYBB, CYP20A1, CYP27A1, DAZL, DBH, DCAF16, DCAF8, DCC, DCLK3, DCUN1D1, DCUN1D3, DDX3Y, DECR1, DEDD2, DENND5A, DGKG, DHCR24, DHH, DHX38, DIP2B, DIXDC1, DLG1, DLG2, DLG3, DLG5, DLGAP1, DLX6, DMD, DMTF1, DNAAF19, DNAAF9, DNAJB5, DNAJC13, DNAL1, DNM2, DNMBP, DOCK8, DPF1, DPP4, DRAP1, DRC4, DSG1, DSG3, DTX1, DTX4, DUSP14, DUSP16, DUSP19, DVL3, DYNC2H1, DYRK1A, EAF1, EBF2, EDEM1, EEF1E1, EFEMP2, EFNB3, EGR1, EIF2AK3, ELAVL2, ELAVL3, ELAVL4, ELF2, ELL2, ELMO1, ELMOD1, ELOVL6, EMP1, ENAH, ENDOU, ENTHD1, EPB41L5, EPHA5, EPHA7, EPHB1, EPHB2, EPHB6, EPS8, ERBB2, ERBB3, ERC2, ERGIC1, ERV3-1, ESCO2, ESR1, ESRRG, ESYT2, ESYT3, EVA1C, EVC2, EVX1, EXOC6B, EXOSC9, EZR, FAM117B, FAM13C, FAM168B, FAM177A1, FAM222B, FAM227A, FAM3B, FAM47E-STBD1, FAM86B1, FAM8A1, FAN1, FARP1, FAT3, FAXC, FBN2, FBXO22, FBXO40, FBXO9, FBXW11, FBXW2, FBXW7, FER, FGD5, FGF18, FGF5, FHIP1B, FLRT2, FLT1, FLVCR2, FNDC9, FNIP1, FOSB, FOXC1, FOXL2NB, FRAS1, FRS2, FRY, FSHB, FTSJ3, FUT9, FZD4, GABBR2, GABRB3, GABRG2, GAL3ST3, GALNT4, GALR1, GAN, GANAB, GAPVD1, GATD3, GBP3, GCNT2, GDA, GDF6, GDNF, GET4, GGA2, GGT7, GID4, GLG1, GLIS3, GLP1R, GLRB, GMEB1, GNA15, GNAQ, GNAS, GNRHR, GOLGA6A, GOLGA6B, GOLGA6D, GOLM2, GOSR2, GPATCH11, GPATCH2L, GPBP1L1, GPC3, GPM6A, GPR176, GPR19, GPR26, GPR52, GPR6, GPR65, GPR83, GPT2, GRAMD1B, GRAP2, GREM1, GRM1, GRPEL2, GRPR, GSPT1, GSTM3, GTF2H5, GTF3C1, GTPBP2, GUCA1B, GUCY1A2, GUF1, GXYLT2, GYG2, GZF1, HAPLN1, HAPSTR1, HAS2, HCAR2, HCAR3, HCN1, HECW1, HELZ, HGF, HGSNAT, HHEX, HIC1, HLTF, HMCN2, HMGA2, HMGCR, HMX1, HNRNPA1, HNRNPA2B1, HNRNPUL1, HOOK3, HOXC8, HRH4, HS2ST1, HS3ST3A1, HS6ST3, HSPH1, HTT, HYAL4, HYCC1, IGF2R, IGFBP5, IGFBPL1, IKZF2, IKZF5, IL11, IL12RB2, IL1RAP, IL21R, IL23A, IL33R, IL6R, IL7R, ILDR2, INO80D, INPP4A, INSM1, INTS2, IPO5, IPO8, IQSEC1, IRAG1, IRAK3, IRF2BP2, IRF6, IRGQ, ISM1, IST1, ITPK1, ITPR1, JAK2, JARID2, JPH2, JPH3, JRKL, KBTBD13, KCNA1, KCNA3, KCNJ1, KCNJ14, KCNK6, KCNMA1, KCTD1, KDM2A, KHDRBS1, KHDRBS3, KIAA1549, KIAA1755, KITLG, KLF11, KLF12, KLF3, KLHL13, KLHL29, KLLN, KMT5A, KSR2, KXD1, L3MBTL4, LAMP1, LARP4B, LATS1, LATS2, LCOR, LCORL, LDLRAD4, LEPROT, LIG3, LILRB2, LIN7A, LNPK, LPAR1, LPP, LRIT2, LRIT3, LRP2, LRP6, LRRC40, LRRC59, LRRC8D, LSAMP, LSM5, LSM8, LSMEM1, LTAP1, LYRM2, M6PR, MAG, MAGI1, MALL, MAN1A2, MAN1C1, MANEAL, MAP1B, MAP1LC3B, MAP1LC3B2, MAP3K13, MAP4K4, MAPK1IP1L, MAPK9, MAPRE2, MARCHF3, MBNL1, MCCD1, MCL1, MCOLN1, MED29, MEFV, MEIS2, METAP1, METTL15, MFSD11, MFSD6, MGAT3, MICAL3, MICU3, MID2, MIDEAS, MLLT3, MLXIP, MME, MMGT1, MMP16, MOCS2, MON2, MPRIP, MPZL1, MPZL3, MRPL22, MRPS17, MRPS34, MTCL1, MTMR6, MTMR7, MVB12B, MYCT1, MYH15, MYO10, MYORG, MYSM1, NAA15, NAA40, NAA60, NABP1, NALF2, NAPG, NAV1, NBEA, NBR1, NCBP3, NCOA7, NCR3LG1, NDRG3, NEBL, NECTIN3, NEMP2, NES, NEUROD1, NEXMIF, NFAT5, NFATC3, NFIA, NFIC, NIPBL, NIPSNAP3B, NKAPD1, NMT1, NOP10, NOS1AP, NOTCH2, NOVA1, NOX4, NPTX1, NR3C1, NR3C2, NRARP, NRBF2, NRG3, NSG1, NSL1, NSMF, NTNG1, NTRK2, NUAK1, NUDT7, NWD2, NXPH1, NXPH4, OGT, ONECUT2, OPALIN, OPHN1, OPRM1, ORAI2, OSGIN2, OTUD7B, P2RX1, P3H2, PABIR2, PAG1, PAIP2B, PALM2AKAP2, PANK2, PAQR8, PCGF3, PCMTD1, PCYOX1L, PCYT1B, PDCD6, PDE1C, PDE3A, PDE4A, PDGFRB, PDHX, PDIA3, PDK3, PDPR, PERP, PEX19, PEX5L, PFKFB2, PGAP1, PHEX, PHF13, PHKB, PHOX2B, PI4KB, PID1, PIGM, PIK3CB, PIP4K2B, PKHD1L1, PLAA, PLCH1, PLCXD3, PLEKHM3, PLXDC2, PLXNA2, POC1B-GALNT4, POFUT3, POGK, POLA1, POLH, POLK, POLR2F, POM121, POU2F1, POU2F2, POU3F2, PPARGC1A, PPCS, PPDPFL, PPIC, PPIL4, PPM1E, PPM1K, PPP1CC, PPP1R1C, PPP1R9A, PPP3R1, PRAMEF12, PRAMEF18, PRAMEF19, PRDM1, PRDM2, PRDM8, PRKAB2, PRKACB, PRKCH, PRKRA, PRKRIP1, PROSER1, PROX1, PRPH2, PRR11, PRRX1, PRSS38, PRTG, PRUNE2, PSKH1, PSMC6, PSME1, PSME3IP1, PTAR1, PTP4A1, PTPN1, PTPN4, PTPRC, PTPRD, PTPRJ, PTPRR, PTPRT, PWWP2A, RAB10, RAB14, RAB22A, RAB30, RAB33B, RAB40B, RABGAP1L, RALGPS2, RANBP2, RANBP6, RAP1GAP2, RAP2C, RASA3, RASL10A, RASSF10, RASSF4, RASSF5, RBFA, RBFOX2, RBM15B, RBM24, RBMX2, RBSN, RCOR1, REEP1, REL, RELL1, RELT, REPS1, RERE, RETSAT, RGL1, RGS16, RGS20, RGS7BP, RHOBTB1, RHOBTB3, RHOT1, RICTOR, RIMS2, RIOK1, RNF170, RNF217, RNFT2, RNLS, ROBO1, ROR1, RPL17-C18orf32, RPL36A, RPL7L1, RPS6KA3, RPS6KA5, RPS6KC1, RRAGC, RREB1, RRS1, RSPO3, RSPO4, RTKN2, RUBCN, RUNX2, RUSC1, RXFP1, SAE1, SAMD12, SAMD4A, SAMD5, SASS6, SCML2, SCN2A, SDHAF1, SDHD, SEC11C, SEC22A, SEC24D, SEC61A2, SELE, SELENOI, SELL, SEMA3E, SEMA5A, SEMA6A, SEMG2, SEPSECS, SEPTIN11, SERINC3, SETBP1, SF3B1, SGCD, SGCZ, SGIP1, SGPL1, SH3GLB2, SH3PXD2A, SH3TC2, SHC1, SHE, SHF, SIRT1, SIX1, SIX2, SKI, SLA2, SLC12A6, SLC12A7, SLC16A6, SLC17A5, SLC17A7, SLC19A2, SLC22A6, SLC24A2, SLC25A24, SLC25A35, SLC35A5, SLC35B3, SLC35E4, SLC37A3, SLC38A7, SLC38A9, SLC39A9, SLC43A1, SLC43A2, SLC44A5, SLC4A1AP, SLC4A8, SLC9A7, SLF2, SLFN13, SLIT3, SLITRK1, SLITRK4, SMAP1, SMC2, SMIM13, SMIM7, SMOC1, SNAP47, SNRK, SNRPB2, SNX2, SOCS4, SOCS6, SOCS7, SOS1, SOX11, SOX14, SOX4, SP1, SP6, SPCS3, SPMIP1, SPOP, SPRED1, SPRY3, SPRYD7, SRP19, SRRD, SRSF1, SRXN1, SS18, SSR3, SSRP1, ST7, ST8SIA3, STARD13, STBD1, STEAP4, STON2, STOX2, STX12, STX18, STXBP5, STXBP5L, STYK1, SUB1, SUSD5, SYTL5, SZRD1, TAF5, TAL1, TANC1, TANC2, TAOK1, TARDBP, TBC1D9, TCF12, TCF4, TCF7L1, TENM1, TENT5A, TET2, TFAP2A, TFAP2B, TFEC, TGFBR2, TGFBRAP1, THPO, THRB, THSD4, TICAM2, TLR6, TLX2, TMBIM1, TMED7-TICAM2, TMEM108, TMEM127, TMEM156, TMEM164, TMEM178B, TMEM181, TMEM213, TMEM236, TMEM237, TMEM239, TMEM255A, TMEM263, TMEM50B, TMEM64, TMEM87A, TMEM87B, TMOD3, TMPRSS15, TMTC2, TNFRSF10D, TNFSF15, TNIK, TNNI1, TNRC6B, TOMM70, TOX3, TP53INP1, TP63, TPPP, TPRG1L, TPT1, TRAM2, TRERF1, TRIM13, TRIM38, TRIM44, TRIM48, TRIM55, TRIM66, TRIM71, TRIP12, TRMT11, TRPC1, TRPM6, TSC1, TSLIG1, TSLIG3B, TSPAN18, TTC23, TTC39B, TTN, TTYH1, TUB, TUT4, TXLNG, UBA2, UBA6, UBE2E1, UBN2, UBP1, UEVLD, UFD1, UFL1, UGDH, UGGT1, UGT2B28, UGT8, UMAD1, UNC5C, USP14, USP28, USP9Y, VANGL1, VAPA, VAPB, VASH1, VAX2, VEZT, VGLL3, VN1R1, VPS35, VSNL1, VWA8, WDFY2, WDFY3, WDR26, WDR41, WDR76, WNK1, WNK3, WNT2, WNT9B, WWC3, XKR7, XKR9, XRN1, XYLT1, YAE1, YPEL2, YPEL4, YTHDF3, ZBED8L, ZBTB20, ZBTB21, ZBTB34, ZBTB7A, ZBTB7C, ZC3H7A, ZC4H2, ZCCHC10, ZCCHC14, ZCCHC24, ZCCHC9, ZDHHC14, ZDHHC17, ZDHHC20, ZDHHC21, ZEB1, ZFHX3, ZFHX4, ZFP91, ZFTA, ZKSCAN2, ZMYND8, ZNF155, ZNF224, ZNF282, ZNF286A, ZNF335, ZNF367, ZNF423, ZNF441, ZNF451, ZNF483, ZNF521, ZNF544, ZNF549, ZNF578, ZNF605, ZNF629, ZNF652, ZNF691, ZNF699, ZNF704, ZNF705A, ZNF713, ZNF736, ZNF737, ZNF76, ZNF792, ZNF793, ZNRF1, ZSWIM3
